Source: Rummagene, which extracts columns of genes from supplementary tables. Genes are given as human symbols even where the study used another organism, and not in the table's order.

Genes (1207): A2M, AAMDC, ABCA2, ABCB8, ABCC1, ABHD14B, ABLIM2, ABR, ACADS, ACTB, ACTG1, ACTN4, ADAMTS9, ADCY4, ADD3, ADGRF5, ADGRL4, ADORA1, AGRN, AGTR1, AHI1, AHNAK, AIF1, AIF1L, AKAP9, AKT3, ALDOB, ALG13, ALMS1, ALS2CL, AMFR, AMIGO2, ANAPC16, ANXA1, ANXA2, AP1S2, AP4M1, APBB2, APC, APLNR, APLP1, APLP2, APMAP, APOD, APOL2, APOL3, APP, AQP1, ARAP2, ARF3, ARFGEF2, ARGLU1, ARHGAP19, ARHGAP23, ARHGAP28, ARHGDIA, ARHGDIB, ARHGEF10, ARHGEF12, ARHGEF16, ARHGEF17, ARHGEF3, ARMCX1, ARRDC4, ASNS, ASPH, ATG4B, ATM, ATN1, ATP10A, ATP11B, ATP13A3, ATP1A2, ATP2A2, ATP6AP2, ATP6V1G1, ATP8A1, ATP9A, ATXN2, AXL, B2M, B3GALT2, BACE1, BACH2, BAD, BAIAP2, BAMBI, BANK1, BAZ2B, BCAM, BCAR3, BEX1, BEX4, BGN, BMP2, BMP7, BNIP2, BNIP3L, BPHL, BPTF, BST2, BTAF1, BTBD1, BTBD3, BTG1, BTN3A1, C14orf132, C19orf12, C1QL1, C1R, C1S, C1orf115, C1orf21, C8orf33, CA10, CACNB2, CALM2, CAMSAP2, CAND2, CANT1, CANX, CAPN12, CASC3, CASKIN2, CAST, CAV1, CAVIN1, CBLB, CBX7, CCDC91, CCN2, CCN6, CCNT2, CCPG1, CCSER2, CD151, CD200, CD302, CD34, CD47, CD55, CD63, CD74, CD81, CDC14A, CDC25B, CDC37, CDC42BPA, CDC42EP3, CDH5, CDK6, CDKN1B, CDKN1C, CEACAM1, CELSR2, CENPT, CEP112, CEP68, CERS6, CETN2, CETN3, CFAP20, CFH, CFHR2, CGNL1, CHCHD7, CHD3, CHI3L1, CHPF, CHRDL1, CHRM3, CHST12, CHST2, CIRBP, CITED2, CKAP4, CLDN5, CLEC14A, CLEC16A, CLEC3B, CLIC2, CLIC5, CLIP3, CNOT6, COL3A1, COL4A3, COL4A4, COL4A5, COL5A2, COLGALT2, COMMD8, CORO2B, CPQ, CR1, CRB2, CRELD1, CREM, CRHBP, CRIM1, CRIP2, CRY2, CRYAB, CSGALNACT2, CSNK1D, CSRNP2, CSRP1, CSTF1, CTDSPL, CTNNBIP1, CTSD, CUL3, CUX1, CX3CL1, CXCL2, CXCL9, CXXC5, CYB5R3, CYCS, CYP11B1, CYP1B1, CYP26B1, DAAM2, DAB2, DAB2IP, DACH1, DAG1, DAZAP2, DBN1, DCAF8, DCBLD2, DCN, DCTD, DDHD2, DDN, DDOST, DDX3Y, DDX46, DDX5, DEXI, DGCR6, DGCR8, DHRS2, DHRS3, DHX16, DHX9, DIO1, DKK3, DLG5, DMD, DMPK, DMWD, DNAJB2, DNAJB6, DNER, DOCK1, DOCK4, DOCK9, DOP1B, DPEP1, DPP6, DPYSL2, DPYSL3, DST, DTX4, DUSP1, DUSP10, DUSP14, DUSP3, DYNC1I1, DYNLRB1, DYSF, ECM1, ECPAS, EDNRA, EEF1A1, EEF1B2, EFEMP1, EFEMP2, EFHC1, EFNB1, EFNB2, EGFL7, EGR3, EHD1, EHD2, EHD3, EHD4, EID1, EIF1, EIF2AK2, EIF2AK3, EIF3A, EIF4G1, EIF4G2, ELF4, ELK3, ELMO2, EMC10, EMC7, EMCN, EMID1, EML1, ENDOD1, ENG, ENPEP, ENPP4, ENSA, ENTPD4, EPAS1, EPB41L5, EPS15, ERAP1, ERAP2, ERBB4, ERG, ESAM, ESM1, ESYT1, ETHE1, ETS2, EVA1B, EVI5, EVL, EXOC3L2, F2R, F3, F5, FABP1, FAM114A1, FAM131C, FAM13B, FAM174B, FAM20B, FAM20C, FAM234A, FAM89A, FANCL, FARP1, FAT4, FBXL7, FBXO30, FBXO7, FCHSD2, FCN3, FCSK, FEM1B, FERMT2, FEZ1, FEZ2, FGF1, FGFR4, FHL1, FKBP9, FLNA, FLRT2, FLRT3, FLT1, FLT4, FMN2, FNBP1, FNBP1L, FNTA, FOLR1, FOXC1, FOXD1, FRMD6, FRY, FRZB, FSTL1, FTL, FXYD2, FYN, FZD2, FZD7, FZD8, G0S2, GAB2, GABBR1, GADD45B, GALC, GAPDH, GARRE1, GAS1, GAS2L1, GAS6, GASK1B, GBF1, GHITM, GHR, GIMAP1, GIMAP4, GIMAP6, GIMAP7, GIMAP8, GJA1, GJA4, GJA5, GLUL, GMDS, GNAQ, GNG11, GNPTAB, GOLGB1, GOLIM4, GORASP2, GPNMB, GPR108, GPRC5A, GPSM1, GPX3, GRHPR, GRIK2, GRK5, GSN, GSTT1, GTF2A2, GUCY1B1, GULP1, GYG1, H1-0, H1-10, H2AJ, H2BC12, H2BC12L, H3-3B, HAGH, HAUS7, HBA2, HBB, HBEGF, HEBP1, HEG1, HHEX, HIKESHI, HIVEP2, HK2, HLA-A, HLA-B, HLA-C, HLA-DPA1, HLA-DRA, HLA-DRB1, HLA-E, HMCES, HMGN3, HNRNPA3, HNRNPH1, HNRNPK, HOXA1, HOXA3, HOXA7, HOXB2, HPF1, HPN, HPS5, HRH1, HS3ST3A1, HS3ST3B1, HSDL2, HSF1, HSP90AA1, HSP90B1, HSPA12A, HSPA2, HSPB8, HTRA1, HYAL2, ICAM2, ID1, ID3, ID4, IER2, IFI16, IFI27, IFI44, IFITM1, IFITM2, IFITM3, IFNAR2, IGF1, IGF2R, IGFBP2, IGFBP4, IGFBP5, IGFBP7, IKBKB, IL13RA1, IL13RA2, IL1RAP, IL33R, IL6ST, ILK, IMPACT, INF2, IP6K2, IQGAP1, IQGAP2, IQSEC1, IRAG1, ISG15, ISYNA1, ITGA1, ITGA3, ITGAV, ITGB1, ITGB1BP1, ITGB3, ITGB5, ITGB8, ITIH5, ITM2A, ITM2B, JARID2, JCAD, KANK1, KANK2, KANK3, KAT2B, KBTBD11, KBTBD2, KBTBD4, KCND3, KCNH2, KCNH3, KCTD2, KCTD9, KDELR3, KDR, KHDRBS1, KIAA0040, KIAA0232, KIRREL1, KLC1, KLF2, KLK3, KLK4, KLK6, KLK7, LAMA5, LAMB2, LAMP1, LANCL1, LAPTM4A, LARGE1, LATS2, LBH, LBR, LDB2, LEPR, LEPROT, LGALS1, LGALS3BP, LGALS8, LHFPL6, LIMCH1, LIMK2, LIMS2, LINGO1, LIPA, LMF2, LMO2, LOX, LOXL1, LPL, LRFN4, LRP10, LRRC1, LRRC2, LRRC32, LTBP3, LTBP4, LUC7L2, LUC7L3, LY6E, LYST, LYZ, LZTS2, MACF1, MADD, MAFB, MAGI2, MAN2B2, MAN2C1, MANSC1, MAP1B, MAP3K20, MAP3K3, MAP4, MAP4K4, MAP6, MAPK3, MARCKSL1, MCM6, MDFIC, ME1, MECR, MEF2C, MEGF9, MEIS2, MFAP5, MFSD6, MGP, MIB1, MICAL2, MICB, MINK1, MKRN2, MLH1, MME, MMP28, MMRN2, MON1A, MRGPRF, MRPS14, MSLN, MSRB3, MTHFD2, MTMR6, MTSS1, MVP, MXRA7, MXRA8, MYH9, MYL12A, MYL6, MYL9, MYLIP, MYLK, MYLK3, MYO1B, MYO1C, MYO1D, MYO1E, MYO5C, MYOF, MYOZ1, MYOZ2, MYSM1, N4BP2L1, NAALADL1, NAB1, NACC2, NAP1L2, NAP1L3, NAT14, NBEA, NCK2, NDN, NDNF, NDRG1, NDRG2, NDUFA6, NDUFB6, NEBL, NECTIN2, NEDD9, NEMF, NES, NFASC, NFE2L1, NFE2L3, NHERF2, NISCH, NLRP1, NME2, NME3, NMT1, NOC3L, NOSTRIN, NOTCH2, NPC1, NPDC1, NPEPL1, NPHS1, NPHS2, NPNT, NPR1, NPRL3, NQO1, NRBP2, NRGN, NRIP2, NRN1, NRP1, NTN4, NTNG1, NTRK2, NTRK3, NUCB1, NUMA1, NUPR1, NXN, OAZ1, OBSL1, OGFR, OGFRL1, OLFML1, OLFML2A, OPCML, ORC3, OSER1, P3H2, PAEP, PAIP2, PAK1, PALLD, PALS1, PAM, PAMR1, PAQR3, PAQR7, PARD3, PARD6G, PARP10, PARVA, PAX8, PAXX, PBXIP1, PCDHGA10, PCOLCE2, PDE4A, PDE4B, PDE4DIP, PDE7B, PDGFD, PDGFRA, PDGFRB, PDIA3, PDIA5, PDIA6, PDLIM1, PDLIM2, PDLIM5, PDLIM7, PDPN, PDZK1IP1, PEA15, PEBP1, PECAM1, PELI1, PES1, PEX1, PFN2, PGRMC2, PGS1, PHF20, PHYH, PHYHIP, PIAS1, PIERCE2, PIEZO1, PIGK, PIGQ, PKP4, PLA2G4C, PLA2R1, PLAT, PLCB4, PLCD3, PLCE1, PLCG2, PLD3, PLK2, PLOD2, PLPP1, PLPP3, PLRG1, PLTP, PLXNA1, PLXNB2, PLXND1, PMEPA1, PMM1, PNISR, PNMA2, PNMA8A, PODXL, POLA2, POLR2L, PON2, POSTN, PPFIA4, PPIA, PPM1F, PPP2R2B, PPP2R5C, PPP4R1, PPP6R3, PRKAR2B, PRKCH, PRKCI, PRMT2, PRODH2, PRX, PSAP, PSD3, PSMB10, PSMB8, PSMB9, PTGDS, PTGER4, PTGIS, PTH1R, PTK2, PTMA, PTPN13, PTPRA, PTPRB, PTPRD, PTPRN2, PTPRO, PVR, PXDN, QKI, RAB31, RAB35, RABAC1, RABGAP1L, RACK1, RAI14, RAMP1, RAMP2, RAMP3, RAN, RAPGEF2, RAPGEF3, RAPGEF5, RARRES2, RASGRP3, RASL11B, RB1, RBFOX2, RBM3, RBMS1, RBP1, RBPMS, RBSN, RCAN1, RCN2, RECK, REEP5, REPS1, RERG, RESF1, RETREG1, RFC1, RGS10, RGS2, RHEB, RHOQ, RIC8A, RIPOR1, RIPOR2, RNASE1, RNF123, RNF135, RNF145, RNF220, RNF38, RNF7, ROBO1, ROCK1, RPH3AL, RPL10, RPL11, RPL13, RPL13A, RPL17, RPL18, RPL21, RPL22, RPL23, RPL23A, RPL24, RPL28, RPL29, RPL31, RPL34, RPL35, RPL35A, RPL37, RPL37A, RPL6, RPS12, RPS13, RPS14, RPS17, RPS18, RPS19BP1, RPS2, RPS20, RPS24, RPS25, RPS3, RPS3A, RPS4X, RPS6, RPSA, RRAS, RRN3, RRP1B, RTL8C, RTN2, RTN4, RUBCN, RXRA, RYR3, S100A4, S100A6, S100A8, SACS, SAP18, SART3, SAT1, SCD5, SCHIP1, SCRN1, SDC2, SDC4, SEC14L1, SEC24C, SEC24D, SELENOP, SEMA3B, SEMA3C, SEMA3F, SEMA3G, SEMA4C, SEMA5A, SEMA5B, SEPTIN11, SEPTIN7, SERINC3, SERPINB6, SERPINB9, SERPING1, SERTAD2, SEZ6L2, SFPQ, SGCE, SGK1, SGSH, SH3BGRL2, SH3GLB1, SHANK3, SHARPIN, SHISA2, SHQ1, SHROOM2, SIK1, SIRPA, SLC14A1, SLC20A2, SLC24A1, SLC24A3, SLC25A45, SLC2A10, SLC2A3, SLC38A10, SLC38A2, SLC39A13, SLC39A6, SLC44A2, SLC45A1, SLC66A2, SLC7A8, SLC9D1, SLK, SLTM, SLU7, SMAD6, SMARCA4, SMARCD3, SMCHD1, SMIM7, SMPD1, SNAP25, SNAPC5, SNCA, SNRPE, SNX1, SNX6, SOCS3, SORT1, SOST, SOX18, SP100, SPARC, SPOCK1, SPOCK2, SPTAN1, SQOR, SRGAP2, SRGN, SRP9, SRSF5, SRSF6, SRSF7, SSBP2, SST, ST3GAL6, ST6GAL1, ST6GALNAC3, ST6GALNAC6, STAG2, STAP1, STARD3NL, STAT1, STAT5B, STN1, STON1, STS, STUB1, STX11, STXBP1, STXBP3, SUCO, SULF1, SULF2, SUMF1, SWAP70, SYBU, SYNE1, SYNE3, SYNJ2, SYNPO, TACC2, TAF15, TAGLN, TAGLN2, TASP1, TAX1BP3, TBC1D2B, TBCB, TBPL1, TBX3, TBXA2R, TCAF1, TCEA2, TCEAL2, TCERG1, TCF21, TCF4, TCF7L1, TCTA, TDG, TEK, TENM2, TENT5D, TGFB1I1, TGFBR2, TGFBR3, THSD7A, TIA1, TIAM1, TIMP1, TIMP2, TIMP3, TINAGL1, TIPARP, TJP1, TLE1, TLE4, TLE5, TM2D1, TM4SF1, TM4SF18, TMBIM6, TMED3, TMED4, TMEM115, TMEM129, TMEM141, TMEM14A, TMEM178A, TMEM179B, TMEM204, TMEM219, TMEM245, TMEM44, TMEM45A, TMEM47, TMEM94, TMOD1, TMSB10, TMSB4X, TMSB4Y, TNC, TNFAIP2, TNFRSF11B, TNKS, TNNC1, TNNI1, TNNT2, TNPO1, TNS2, TNS3, TOMM20, TOMM7, TOPBP1, TP53I11, TPBG, TPCN1, TPD52, TPGS1, TPM2, TPPP3, TPT1, TRA2B, TRAF3, TRAF5, TRAM2, TRIB2, TRIM22, TRIM69, TRIOBP, TRIP6, TRMO, TRPC1, TSC2, TSC22D3, TSLIG3A, TSPAN2, TSPAN31, TSPAN4, TSPAN7, TSPYL2, TSPYL4, TSPYL5, TUBA1A, TUBGCP4, TUG1, TUSC3, TUT4, TXLNG, TXNDC11, TXNIP, TYRO3, UACA, UBA7, UBAP2, UBC, UBE2D3, UBE2I, UBE2L6, UBE3B, UBXN11, UCHL1, UCP2, UGGT2, UGT2B7, UPF2, UPF3B, USHBP1, USP1, USP16, USP46, VAMP1, VAMP2, VAMP4, VAMP5, VAMP8, VAPA, VASH1, VAV2, VCAM1, VCP, VEGFA, VGLL4, VILL, VIM, VIPAS39, VKORC1, VOPP1, VPS13D, VWA1, WAC, WAPL, WARS1, WFDC1, WFS1, WT1, WTIP, WWC3, WWP1, XPC, XYLT1, YBX3, YWHAZ, ZBTB20, ZBTB4, ZC3H7A, ZDHHC6, ZEB1, ZEB2, ZFPM2, ZFYVE19, ZMYM4, ZNF112, ZNF135, ZNF177, ZNF185, ZNF250, ZNF423, ZNF688, ZNF804A, ZSCAN21
Column: pone.0011545.s004.xls-Tabelle1-Unnamed_1
Caption: The comparison of the 5 different approaches is illustrated in Figure 1 and Supplementary **Table S3**  Comparison of the 5 different approaches. 1 indicates the presence of the gene, 0 indicates the absence of the gene in the respective dataset. Sum: indicates in how many of the databases the respective gene is found.(0.24 MB XLS)  Click here for additional data file

Genes (154): ACTA1, ACTC1, ACTN2, AK1, AK3, ALDOA, ANKRD1, ATP2A1, ATP2A2, ATP5F1A, ATP5IF1, ATP5PO, CA3, CASQ1, CASQ2, CCNI, CD36, CFL2, CHCHD10, CHCHD2, CKM, CKMT2, CMYA5, COX5B, COX6A2, COX6B1, COX6C, COX7B, COX7C, COX8A, COXFA4, CRYAB, CSRP3, CYC1, DES, DNAJB4, EEF1G, EID1, EIF4A2, ENO3, EYS, FABP3, FABP4, FHL1, FHL2, FLNC, FXYD1, GAPDH, GSN, HADHB, HBA1, HBA2, HBG2, HIGD2A, HJV, HSPB1, HSPB6, HSPB7, HSPB8, IGL, ITGA7, KLHL41, LDB3, LPL, LUM, MB, MGP, MT2A, MUSTN1, MYBPC1, MYBPC2, MYBPC3, MYH1, MYH2, MYH7, MYL1, MYL11, MYL12A, MYL2, MYL3, MYL7, MYL9, MYOM1, MYOM2, MYOT, MYOZ1, MYOZ2, NDUFA1, NDUFA13, NDUFA8, NDUFB10, NDUFS5, NEB, NEBL, NEXN, NIPSNAP2, NPPA, NPPB, NRAP, PDE4DIP, PDLIM3, PDLIM5, PFKM, PGAM2, PKIA, PKP2, PLN, PTGDS, PYGM, RGS5, RHOQ, RPL27, RPL31, RPL37A, RPL41, RPLP1, RPS18, RPS24, RTN4, S100A1, S100A13, SELENOW, SERF2, SGCG, SLMAP, SMPX, SORBS1, SORBS2, SPARCL1, STARD3, SYNPO2L, TMEM38A, TMOD4, TNNC1, TNNC2, TNNI1, TNNI2, TNNI3, TNNT1, TNNT2, TNNT3, TOMM7, TPM1, TPM2, TPM3, TRDN, TTN, UQCR11, UQCRC2, UQCRQ, XIRP2, YBX3, YWHAE, ZNF106
Column: pone.0011545.s011.doc-0-Gene_Symbol
Caption: muscle and heart dataset with REGGED an overlap of 17 genes was found (Supplementary **table S10**)  Muscle- and heart associated gene list. Genes marked in bold font are present in REGGED.(0.16 MB DOC)  Click here for additional data file

Genes (88): ABI3BP, ACTA2, ACTB, ADAM10, ANLN, ANXA5, ARPC5, ATF4, ATF6, B4GALT4, BZW1, C6orf62, CALM1, CALU, CCT7, CD44, CD59, CDC50A, CDH2, CLIC4, CMTR2, CORO1C, CRIM1, CXCL1, CXCL6, CXCL8, DARS1, DHRS3, ENAH, ENO1, FRMD6, GLO1, GPX1, GREM1, GULP1, HDLBP, HEXB, HIF1A, HSP90AA1, IL1A, IL1B, INHBA, LOX, MFAP5, MMADHC, MMP1, NCBP2, NDUFV3, NRIP1, NUDT4, PABPC1, PAPPA, PIGH, POSTN, PSMC3, PTGS2, RAB31, RARS1, RGS4, RHOBTB3, RPL26, RPN1, SERPINE1, SERPINH1, SH3BGRL, SLC38A1, SPOP, SRGN, TFPI2, TGFBI, THBS1, TM4SF1, TMEM156, TMSB4X, TPM1, TUBB6, TXNRD1, UBA2, UGDH, USP16, VAMP3, VIM, XRCC6, YIPF5, YWHAE, ZNF197, ZNF207, ZUP1
Column: pone.0011545.s010.doc-0-Gene_Symbol
Caption: the smooth muscle cell dataset with REGGED revealed an overlap of 9 genes (Supplementary **Table S9**)  Smooth muscle cell associated gene list. Genes marked in bold font are present in REGGED.(0.10 MB DOC)  Click here for additional data file

Paper: PMC2902524
